Paper: PMC5967042
Source: Rummagene, which extracts columns of genes from supplementary tables. Genes are given as human symbols even where the study used another organism, and not in the table's order.

Column: 12916_2018_1061_MOESM9_ESM.docx-0-Birth_weight_GWAS
Caption: HHIP, CDKAL1, HIST1H2BE, HMGA1, SLC45A4, HHEX, NT5C2, ITPR2, CRLF3, PEPD, and SREBF2 (Additional file **9**)  Published evidence for signals of recent positive selection in GWAS loci associated with birthweight. (DOCX 23 kb)
Genes (13): ATAD2B, CDKAL1, CPA3, CRLF3, HHEX, HHIP, HMGA1, ITPR2, NT5C2, PEPD, SLC45A4, SREBF2, ZBTB7B

Column: 12916_2018_1061_MOESM1_ESM.docx-0-Gene
Caption: birthweight-lowering alleles, nearby genes, effect size, and other annotations are reported in Additional file **1**  SNPs included in the calculation of genetic risk burden for low birthweight. A list of the 59 autosomal SNPs associated with birthweight (Horikoshi et al., Nature Genetics, 2013. 45(1):76-U115). Additional annotations include the nearest gene, chromosome, physical position (hg19), birthweight-lowering (effect) allele and non-effect allele, effect size, whether the birthweight-reducing allele is ancestral or derived, and CADD score. (DOCX 31 kb)
Genes (47): ABCC9, ACTL9, ADCY5, ADRB1, APOLD1, ATAD2B, C20orf203, CDKAL1, CLDN7, CPA3, EBF1, EPAS1, ESR1, FCGR2B, FES, GNA12, GPR139, HHIP, HMGA1, HMGA2, IGF1, IGF1R, IGF2BP3, INS-IGF2, ITPR2, JAG1, KREMEN1, L3MBTL3, LCORL, LPAR1, MAFB, MLXIPL, MTNR1B, NRIP1, NT5C2, PEPD, PHF19, PLEKHA1, PTCH1, PTH1R, RB1, SLC45A4, SREBF2, STRBP, TBX20, TRIB1, ZBTB7B
